Paper: PMC11855371
Source: Rummagene, which extracts columns of genes from supplementary tables. Genes are given as human symbols even where the study used another organism, and not in the table's order.

Column: VMS3-11-e70227-s001.docx-0-Farm; VMS3-11-e70227-s001.docx-3-Farm
Genes (8): ATP5PF, F10, F2, F3, F5, F7, F8, F9
